Paper: PMC10025450
Gene lists read by software from the paper's tables and supplementary files (Rummagene). Names were converted to human gene symbols, whatever the organism studied; row order is not kept.

Column: mmc5.xlsx-crispr_validation_number_refs-Data_S3_Enhancer-gene_validation_data_from_functional_genomics_assays_related_to_Figure_2
Caption: functional genomics assays that measure enhancer-gene interactions using a range of techniques (Methods S1; **Data S3**)  Data S3: Enhancer-gene validation data from functional genomics assays, related to Figure 2Enumerates the known enhancer-gene interactions compiled from functional genomics assays and whether each interaction is predicted by the enhancer-to-gene map
Genes (472): ZNF121 TPP1 PGLYRP4 DNAJB1 IRAK1 TMSB4X S100A6 MANSC1 CDC42EP3 LGALS3 MPC2 TRIB2 ETFA POU5F1 TKT CLEC11A CD69 NLK LIN28A TUBB2A COL18A1 SYNJ2 HMGCS1 IFITM1 CD2AP JUP ISYNA1 BSG ARL4C RNF24 RHOG MAP3K3 PSAP RTN4 DECR1 PARD6B RNF213 ADAMTSL4 SARS2 FEM1B RELN AKAP11 H1-3 ATP11B BLVRA FCGR2A PGAP3 LCOR CXCL3 PDCD4 FDXR EMX1 PTPRC KAT2B MSL2 TGFBR1 TBC1D17 RBCK1 C11orf71 FGF2 CNPY2 ZEB2 PRKAR2B PFKFB4 MKNK2 EP300 KCNN1 RHAG ERP29 ZNF431 KIT FAM89A FMNL2 CERS2 RNF182 EEIG2 IQGAP2 AFG2A CA8 INSIG1 APLP2 EIF5 FOSL1 LETM1 APIP UBE2D2 ZNF700 AKR1C2 S100A11 ANP32B KCNN4 PHB1 SLC29A1 BTG1 ANXA1 HSPB1 DGCR2 STAR H2BC11 ZFP36L2 CLTCL1 YPEL3 CCNE2 RNASE1 ARL4A ZNF672 WDR18 PTGER4 MAGI3 CNKSR3 PLP2 CDC42EP1 MPST KIF2A PHLDB1 GLRX5 FADS3 HDAC6 CTSC ZNF582 ADM TMOD2 THEMIS2 ERMP1 TUBB4A NT5C2 KRT19 MINPP1 ST3GAL5 SLC25A37 CAB39 CD83 H2BC12 CD58 NCOA1 GCAT TST ANKRD45 SYNGR1 ZNF165 PSMA1 DUSP1 LIMK2 CCAR2 CCND2 VPS16 LDHA HBE1 NPW MED13L DENND5B NR2F2 LYSMD2 KEL CHRNA10 ZNF706 SAT1 EPB41 H4C3 CPEB4 PTBP1 PTGER3 PRKAA1 ICAM2 LRRC59 H2BC5 ID1 ZMYND8 FSCN1 PRNP IGSF3 ASH2L CHD4 EXO1 DAZAP1 METTL25B WRNIP1 TCEAL8 TMA16 FEZ1 TTF2 MEF2C SENP7 DEAF1 FADS2 UBE2F ATG2A IGFBP4 TRPV2 RALB AGO4 USP6NL NAIF1 PDLIM1 TFRC PNRC1 SHH ANGPT1 FAM110A VEPH1 ANKRD10 NFKBIA PTGES2 XPC LAPTM4B GYPC CTSL GIPC1 PRKCA XPR1 CTR9 BTG2 BMP2K PIK3CB MATN1 TRIM24 SSBP4 CPPED1 MIIP SAT2 THADA CHID1 ATF7IP INTS8 NAT10 TRIM38 MANEAL MFGE8 SARS1 SP6 ATF7IP2 LARP1 ATP1B3 DHRS13 NAP1L4 CXCL2 SMIM10 EREG SLC7A5 TSPAN5 ENC1 CYSTM1 SSBP2 DRAM1 SKA1 SLC2A3 CHPF DLL3 SRSF7 ZKSCAN8 EMID1 MAP1LC3B LSM3 NABP1 SACK1A HAPLN3 GFI1B AGAP1 EDN1 SAMSN1 HNRNPAB LPCAT1 E2F5 TRIM58 HIBCH CYTH1 MBOAT2 BHLHE40 BPGM SLC25A39 H1-5 KLF6 WNK1 IMPA2 FBXO43 CCND1 LYN ATF5 ADAMTS14 TNIK P2RY1 SMARCD2 RAC3 CMBL BATF2 PYCR2 NAV1 PRELID2 FEN1 SOCS3 LMO2 TRANK1 CDK6 ZC3H8 ABCD1 PPARG SLC26A11 TRIM5 TSKU TGIF1 GLUL IRX5 BST2 NDUFB4 ITPRIP H1-2 DERL1 ZNF273 VPS45 MRAP2 SCG3 RNH1 PCTP PHF19 TPST2 GOLIM4 SPCS3 NMU ENDOD1 ANTXR2 CCDC22 GATA2 FAM20B EN1 SIAH2 NEDD4L SLC10A4 HTATIP2 AAK1 DAPK1 TRMT1 UBE2S PICALM PPTC7 ARID5B HPCAL1 IL6 LGALS1 CLNS1A NADK ASB1 KRCC1 CD164 RNASET2 DMKN UXT RMDN1 RAB31 FGFR3 CTSB SLC6A6 PDZD8 FLOT2 EIF3H ELOVL6 MYC HHEX ZNF518B PLIN3 MBD3 HBG2 CSTB EPHB6 TPD52L1 NENF LAPTM5 PFKL RAD54L EGFL7 CYB5R4 CNRIP1 LBR TMEM183A HEMGN CCDC88B SERPINH1 NRIP1 ST6GAL1 STC2 CCDC74A IRX3 COA1 CHST12 H1-4 CYBRD1 IFITM2 PPP1R35 C1GALT1 CAPRIN1 MOCS2 CD47 DRAP1 TRIM27 SYT10 MGARP IL2RA SEMA7A H2AC6 ELK1 FXN VGF CDKN1A GOLGA4 P4HB NET1 MYLIP EPHX2 COL15A1 AKIP1 CD9 FKBPL EBP LETMD1 GALM ICAM3 TMEM106A CD46 GADD45A ASAH1 NUP98 MYL4 EED CAT REPS2 ICAM5 SLC13A3 CREBRF MITF WIPF3 SMYD3 STAT5B PLIN2 MEX3B ECI2 IER3 AK1 ARFGEF1 PIM1 HNRNPLL ST7 MGAT3 HDDC2 CITED2 GNPDA1 GPR68 FADS1 SCARB1 DBN1 TLCD4 TMEM98 BBS12 NSMCE2 SLC39A3 PKM PLAAT3 PRSS23 BCL11A BEX4 GMPR VCL SLC4A1 ELF3 CDKN2C ID2 PRKCB FTL ZFPM2 NEK9 PPP1R14C SNX18 SOS1 DUSP23
